Paper: PMC11979386
Gene lists read by software from the paper's tables and supplementary files (Rummagene). Names were converted to human gene symbols, whatever the organism studied; row order is not kept.

Column: mmc2.xlsx-Supplementary_Table_29-Unnamed_2
Genes (32): ADSL, ANG, APLP1, AZGP1, CAMP, CD160, COL15A1, CRHBP, CRNN, DPT, EFNA3, FGFR1, GPNMB, HAVCR2, INHBC, ITLN1, KYAT3, MTRF1L, PCYOX1, PLD3, POGLUT3, RNASE4, SCO2, SERPINA3, SERPINA5, SPINK7, TES, TNFRSF6B, TYMP, UBLCP1, VAV1, XPNPEP1
